Paper: PMC3407627
Source: Rummagene, which extracts columns of genes from supplementary tables. Genes are given as human symbols even where the study used another organism, and not in the table's order.

Column: ISRN.UROLOGY2012-581539.nxml--MMP
Caption: transmembrane and an intracellular domain a membrane linker domain or are membrane associated [9] (**Table 1**)  Human matrix metalloproteinases (MMPs)MMP-1MMP-8MMP-13MMP-18MMP-2MMP-9MMP-3MMP-10MMP-11MMP-17MMP-7MMP-26MMP-14MMP-15MMP-16MMP-24MMP-25MMP-12MMP-19MMP-20MMP-21MMP-22MMP-23MMP-27MMP-28
Genes (18): MMP9 MMP15 MMP8 MMP23B MMP27 MMP3 MMP20 MMP2 MMP17 MMP13 MMP12 MMP28 MMP10 MMP16 MMP7 MMP26 MMP14 MMP24
